Paper: PMC9090684
Gene lists read by software from the paper's tables and supplementary files (Rummagene). Names were converted to human gene symbols, whatever the organism studied; row order is not kept.

Column: 10549_2022_Article_6560.nxml--Variant
Genes (10): ATM, SLX4, PALB2, TP53, ABRAXAS1, BRIP1, FANCM, BRCA1, NBN, BRCA2

Column: 10549_2022_6560_MOESM4_ESM.docx-0-Gene
Caption: Supplementary file4 (DOCX 34 kb)
Genes (12): NBN, FANCM, TP53, RAD51C, BRCA2, PALB2, ABRAXAS1, SLX4, BRIP1, ATM, BARD1, BRCA1
